Source: Rummagene, which extracts columns of genes from supplementary tables. Genes are given as human symbols even where the study used another organism, and not in the table's order.

Genes (27): B3GAT1, CCR5, CCR6, CCR7, CD14, CD19, CD27, CD28, CD38, CD4, CD69, CD7, CD8A, CTLA4, CXCR4, CXCR5, FAS, ICOS, IL4, IL6, IL7R, KLRB1, PTGDR2, SELL, TIGIT, TNFRSF4, TNFRSF9
Column: elife-72619.nxml--Antigen_target
Caption: CD4CD161HLADRCD45ROCD69CRTH2PD1CXCR5CD27CD3CD2CD62LCCR6OX40CD28CD127RORγtCXCR4CTLA4NFATCCR5CD137CD95ICOSCD49dCD7TbetTIGITCCR7CD45RACD57CD38α4β7CD25IFNγIL6IL4IL17

Genes (26): B3GAT1, CCR5, CCR6, CCR7, CD2, CD27, CD28, CD38, CD4, CD69, CD7, CTLA4, CXCR4, CXCR5, FAS, ICOS, IL17A, IL4, IL6, IL7R, KLRB1, PTGDR2, SELL, TIGIT, TNFRSF4, TNFRSF9
Column: elife-72619.nxml--CD8
Caption: CD4CD161HLADRCD45ROCD69CRTH2PD1CXCR5CD27CD3CD2CD62LCCR6OX40CD28CD127RORγtCXCR4CTLA4NFATCCR5CD137CD95ICOSCD49dCD7TbetTIGITCCR7CD45RACD57CD38α4β7CD25IFNγIL6IL4IL17

Paper: PMC8545397
